Gene lists read by software from the paper's tables and supplementary files (Rummagene). Names were converted to human gene symbols, whatever the organism studied; row order is not kept.

Genes (42): CHRNA9, SNPH, GRIK3, DLGAP2, USH1C, COLQ, CHRNA1, LZTS1, PPT1, ITPR1, SV2B, NUFIP1, SSPN, SHANK2, GLRA3, ELOVL2, PSD3, ICA1, MCTP1, NRG1, RAB3B, SYNC, NEFM, GRIA2, DLG1, CADPS2, PPP1CC, CTBP2, CHRNB3, GABRA5, FAIM2, RIMS2, DMD, NRXN1, HOMER3, CDK5R1, C2CD5, CASK, ITGB1, GABRQ, CABP1, GABBR2
Column: pone.0010153.s003.xls-Synapse-OBS_All_the_values_presented_here_are_normalised_considering_the_1372_probe-signature
Caption: which are increasingly down/up regulated later on the manuscript and on the supplementary material (**File S3**)  Supplementary Data 2.(1.26 MB XLS)  Click here for additional data file

Genes (31): GRM5, AGTR1, ITPR1, TTN, PRKCB, SYK, ATP2B1, ATP2B2, CALM1, PLCE1, ADCY2, PHKA2, SLC8A2, PPP3R1, CALM3, ATP2B4, AVPR1A, SLC25A6, HTR2A, NFATC1, GNAS, CREBBP, GNA14, PLCB1, ADORA2B, ATP2A3, TBXA2R, PPP3CA, PTAFR, TNNC2, ITPR2
Column: pone.0010153.s003.xls-Calcium_signalling_pathway-OBS_All_the_values_presented_here_are_normalised_considering_the_1372_probe-signature
Caption: which are increasingly down/up regulated later on the manuscript and on the supplementary material (**File S3**)  Supplementary Data 2.(1.26 MB XLS)  Click here for additional data file

Genes (8): TBXA2R, PTAFR, ADORA2B, AGTR1, GRM5, LHCGR, AVPR1A, HTR2A
Column: pone.0010153.s003.xls-Neuroactive_ligand-receptor-OBS_All_the_values_presented_here_are_normalised_considering_the_1372_probe-signature
Caption: which are increasingly down/up regulated later on the manuscript and on the supplementary material (**File S3**)  Supplementary Data 2.(1.26 MB XLS)  Click here for additional data file

Genes (1093): HBEGF, DOP1A, CRYM, CFLAR, IL15, EWSR1, ANO3, NUP214, PRKD2, ADAM18, ABCB1, ARHGEF10L, TPP1, JRK, BCL2, ALG8, TLR1, CCT8L2, PRSS21, PXDC1, MTF1, PTCRA, MPHOSPH10, TMC7, TRIM36, ARL15, PPP2R2B, ITGB4, DUSP6, GALNT10, PDLIM4, TRIM26, EDC4, FAR2, SLC7A11, WFDC1, USP15, TMSB10, LRRC8E, AGTR1, HERC1, ITGB3, IQCK, CADM4, IER2, EFR3A, VNN2, CSNK1G3, CYP26B1, COPZ2, CAMKK2, ARF3, LRRFIP1, CLN8, PRPF19, PIK3C2A, DDC, STS, MDFIC, CFAP410, UBE2I, TNFSF14, THY1, ZNF669, TNNC2, SCYL2, SNN, UBE3B, CDH11, ESR1, SFTPB, ABCE1, HPR, ICA1, ADGRB2, TSR3, NCAPD2, EPCIP, SLC4A4, YWHAZ, RBM5, MXRA8, MXD4, ADAMDEC1, SOX3, EIF5, RRP1B, SEC14L2, RALYL, BCL11A, IFNAR2, SNRNP25, PDE4A, TSPAN6, CNPY2, PCDH11X, ITM2A, CA11, SLCO1C1, RNF19A, GRIA2, ARMCX2, R3HDM1, OSER1, IL10RA, TIMM23, CYTH1, PLCE1, LDLRAD4, CDKN2D, ZFC3H1, C2CD5, GCLC, PPP3R1, FETUB, MTSS1, CSNK2A2, MRPS11, VCL, NUCKS1, FXYD6, ILRUN, SLC11A1, STARD3, VIPR2, ZNF136, ZNF395, ADGRG2, ASIC2, PIN4, LMAN2, IDS, ZNF506, CABP1, VCAM1, PSD3, ADCY2, PCDHGA10, NENF, FBXO31, PLCL2, PZP, HMGCR, KIR2DL5A, NPAT, CDK7, GRM6, REM1, PCGF2, SERHL2, H2AB2, CST1, GCH1, FZR1, PSME3, CADPS2, NDUFB8, TUG1, PRC1, PIP5K1C, CNOT6, DLG1, ATXN3L, RYBP, RNF11, KRTAP5-8, PER1, HDGFL3, TNFSF11, AGFG2, ACAD8, ADAMTS6, HTN3, COL21A1, NEUROD4, ATP6V0E1, DCLRE1A, EFNB2, ALMS1, NT5E, MAP2K3, MDH2, PER2, LILRA4, RBMS1, CAMK1G, NRIP2, INA, STOML1, SIRT6, MFHAS1, CDH1, WT1, LRAT, C1orf216, XYLB, SMU1, PLXNB2, PTPRR, ZBTB20, SIGLEC8, SLC1A4, IL24, ENSA, HTR2A, HPGD, PIGO, SLCO1B3, USP46, YIF1A, TCF7L1, ELOVL2, PSME4, CDIPT, SPAG1, UBA3, CENPE, NME2, BBS7, ITGB1, AJAP1, RFXAP, TOX, CPT2, HNRNPDL, TUBD1, GATA2, PHLDB1, ADK, HAPLN2, PDCD4, TEAD3, PKP4, APOH, TRAPPC8, CYBRD1, PRDM12, ATP5PD, TCF7L2, ARHGAP19, MTERF3, SLC22A14, RARRES2, CREBZF, FGFR3, GRAP, PBOV1, SHANK2, H2AC8, TBX4, ATP2B1, HOXA9, PIP4K2C, PHKA2, PADI4, CD200, FAM53B, WASF1, LITAF, B4GALT6, PKNOX2, E2F3, SLC6A2, KCND2, CLXN, FADS1, CUX1, SATB2, ZNF350, PTN, SPICE1, ATP2B2, CGA, RAB38, ELF3, RBM19, PSMC3IP, RGS3, RASL12, CASP9, ERLIN2, ATP5F1C, SH3YL1, CCIN, THOP1, COX6B1, FMO5, STAG1, CNOT1, CTBP1, ATP2B4, EXD2, PDHA1, GRIK3, GADD45GIP1, DRC3, BATF, ITGA6, ARNT2, ENTPD3, LZTS1, NEBL, FCN1, PDC, SERPINA5, NHERF2, ZPBP, ISCA1, SLC47A1, KIF13B, SPDEF, SLC19A1, CSH2, RPRM, ZNF142, BHLHE40, TRIM31, USH1C, SPRED2, CACNG3, IFT25, FPGS, DIABLO, IGSF6, FAM32A, DIMT1, H4C14, CPLANE2, ACO2, PI4KB, SCGB2A1, HMG20B, SYNGR3, PCSK2, PLPPR2, CLIP3, CYP3A7, NKX3-1, ECPAS, GCAT, GPR17, TLE3, KCNJ10, CLCNKB, LPCAT4, KCNQ2, KIF2A, SEPTIN6, ITSN2, MST1R, MTHFD1, KRTAP5-9, TRA, GSTM4, ADGRB3, HLA-DPA1, FSTL1, AKAP12, UFM1, SYK, GMPR, MRTFB, PTPN11, PRKAR2A, CLDN10, GAN, RAB7A, FAF1, LDB2, TBX19, PRKCI, TNFRSF9, FZD5, FDFT1, NEK9, RPL28, MEOX2, IL20RA, SAP30BP, ADGRL1, UNC119B, MAP3K9, DPF3, AANAT, TRAPPC11, DCUN1D4, PDIA6, TTC22, SEC63, DHX32, PRL, NRG1, DLG5, SMCHD1, USB1, NBPF12, DENND4A, MYBL1, REG1B, KPNA2, TTC9, PIK3R1, DALRD3, HBB, PI4K2A, HSD17B6, WWP2, KANK2, UPF1, FLT3LG, TBL1X, SLC34A1, CASP4, BTBD8, GPRC5C, SGTA, CDC42EP4, SLC12A5, IFIH1, DDN, RHEB, ETFA, ADGRE2, COG2, CHD2, LCE2B, IFNGR2, NDUFV2, ZC3H15, HPCA, ICAM4, GRIP2, MAOA, RAPGEFL1, FGGY, CYP3A4, SORBS2, ETV1, SLIT2, COX4I1, KDM4B, DNAJA4, MBTD1, KCNAB1, RIPOR2, MYB, CDK19, NPY, KCTD15, ZNF20, LYPD1, NPAS2, PCP4, UGGT2, PPP1R3A, AGXT, STAT5A, SRD5A1, DOK4, IGFBP5, APLP2, PTTG1IP, CDK5R1, NUFIP1, ABAT, NUP98, RGN, RSU1, KCNJ5, SMIM8, PARP1, GCNT3, CASP8AP2, ADD3, TRPM3, MT1F, POMZP3, CD1B, TBCE, RND2, BBS4, GIT2, FOXO1, RRAD, RUNX2, EIF3B, AVPR1A, SFN, NRXN1, SLC12A2, ACSBG2, MYT1L, MCM3AP, JPH2, RIN3, C1orf116, EPHA2, ZBTB16, CTBP2, HLA-E, GNA14, PFDN1, EXPH5, ACTR8, VSNL1, BRD1, SASH1, ITPR1, PPP3CA, CCL20, TRNAU1AP, CASP5, BCL11B, TSPAN2, DCAF1, TNC, WDFY3, ATP10B, COX6A1, MCL1, PSMB2, DET1, CR1, GSTA3, P2RY10, KPNA3, GLOD4, IRF2BP1, APBB3, SLC35F2, MAL, PCIF1, MRPL16, KLK3, CFHR2, LDHA, SUPT4H1, SP110, BAHD1, MAN1A1, PURA, SLC25A36, ERF, MCTP1, TAF1D, NEUROD6, SLC22A6, N4BP1, ELK3, ADH1C, COLQ, WWP1, SLC4A3, B3GALT2, FTH1, LILRA6, QKI, F8A1, CASK, PLA2G2F, MAP1A, RGS5, FASTKD3, DIO2, LYSET, DPH5, RAB14, RPS6KB2, CHRNA9, MAST3, RBM4, KLF2, PLA2G10, CGGBP1, PIP5K1A, PTK6, OSBPL7, HLX, DLX2, GEMIN6, OR52A1, SERTAD2, NETO2, MED25, CRP, ZNF276, RANBP2, AP2B1, CSF2RB, CHRDL1, MYO5C, PEX16, GABRA5, ALDOB, EIF2AK1, SS18L1, MMP12, TGFB2, RENBP, ITGB5, SI, SNPH, CYLC1, AFG2B, TP53AIP1, SLC12A9, GPM6A, ZBTB7C, FRY, MECOM, FYCO1, EGR1, RHBDD3, NIPAL3, CLIC5, SUV39H1, KCNA5, KYNU, ASPH, RPL23A, FCGR2C, ATP8A2, AP3S1, TGFBR3, RAB35, ZHX3, CDC27, MAPK1, TP53I3, AFF2, SPAG6, MCAM, PLXNC1, SFTPC, CNNM1, COX7C, ATF5, YIPF3, ALDOC, ATP6V1D, ADAM30, TXNDC9, DOCK4, PCSK1, MINPP1, TRIP6, USP9Y, FBXW7, TRH, ZFP36L2, GTSE1, SLC35A1, RUNX1, NTRK3, MKS1, NDRG2, NOTCH1, GABBR2, PAX3, BPI, LUC7L2, FAM107A, ATRN, PEX11A, SMAD3, EIF4E2, KLHL24, DSTYK, PLEKHO2, MGLL, FAM193A, MET, RTN1, NDUFA10, KCNC3, TPD52, ATP5F1E, LUZP4, LRP10, SLCO2B1, YJU2B, MVK, CCDC121, EHD1, AP3S2, ULBP2, DR1, NDUFA3, PIK3R4, SAV1, NOLC1, CA1, SAMHD1, CSE1L, PLA2R1, PDE2A, SCN3A, PTBP1, ALDH8A1, RGS4, FAM234B, NIPAL2, CD79B, RNASEH2A, SAFB2, CEP350, HNF1A, FBXO3, ACYP2, ARG2, RBX1, PBX1, RANBP9, SLC33A1, NEUROD1, SMG6, GRPEL1, PPIL2, DYNC1I2, NRP2, AFDN, FLNC, TBC1D5, KIF21B, PPIE, DYNC2LI1, INHBA, TPMT, PIAS4, CEP15, LGALS9, TSPAN9, IGF2, HS3ST2, SV2B, AFM, DHRS9, CEP43, SUPT7L, AGAP2, SMOX, NCAN, UBP1, YLPM1, ZNF268, ROBO3, EFHC2, MED13L, WIPI2, SLC30A9, CAPRIN2, CDH10, TNS1, TTK, TMBIM1, USP13, IFI27, OSBPL10, PTMS, AKR1C4, FTL, ASTN1, SLC35A3, ARSD, GNAZ, PTEN, TOR1A, ING3, USP25, SERPINI1, ATR, SLC25A6, KDM6A, HLA-B, MMP11, ARF5, FAIM2, SORCS3, POLR1D, PPP1R12B, ATP11A, FAXDC2, ALDH1A2, TUBG2, GABBR1, SGK2, PTPN4, GLUD2, ZMAT3, CTPS2, SNRK, TIMM44, SLC25A12, KCND1, CMKLR1, PRMT2, TBXA2R, EDF1, DYNC1H1, DDX1, NOTCH4, SIRT3, PRMT2IP, ZNHIT3, ARID5B, FSD1, LETMD1, PPP2CA, MASP1, MTNAP1, SRF, SPECC1L, RGS7, DAPK3, MT1H, RIMS2, ARF6, IL9R, ACTN1, PDE3A, RNMT, AKR1B1, PAX8, FXR2, TMA7, PAX5, PHF20L1, PISD, TRIM24, SCFD1, RGR, NPAS1, HIGD1B, ITPK1, PIK3C3, C1orf115, CHRNB3, SERGEF, ACTL7B, MASP2, SNCG, FRAT1, ZBTB10, GJC2, NDUFAF3, HOMER3, BICD2, TNXB, C1orf21, CDC34, SPTLC2, AFF1, CHRNA1, SLC6A1, RAMP1, SOX2, RAPGEF4, CTDSPL, RIPOR1, CSF2, MACF1, CRYZ, CD72, AP5Z1, YES1, SPACA1, SLC12A7, DMD, RFX2, NEFM, NEFL, MAT1A, BTG3, PRKAR2B, CREBBP, VANGL1, UBE2B, ATP2A3, POMC, TNFRSF11B, COL8A2, GDAP1L1, KCNAB2, IMP4, CADM3, PKP1, UGCG, DUSP10, GJA5, FKBP3, SST, CCND3, LRP1B, RPL31, MTUS2, IL12B, GOT2, MED6, MAB21L1, DZIP1, ITPR2, GATA3, KCNK5, DLGAP2, RNPS1, NUBP1, FAM50A, TSPOAP1, SRSF7, C6orf62, SDC1, KXD1, TRIB1, GABRQ, CPT1B, BMP4, NFX1, ICAM1, TNKS, CCL22, INSL5, BTN2A2, UTS2, PEG3, ZNF34, SACS, PAK4, MACIR, CHAF1A, ZNF771, TOX3, DBNDD1, JADE1, CAMP, FCAR, HLA-DPB1, UQCRQ, TTN, AMFR, ALPP, MKKS, PDSS2, RAP2C, KIF17, LTBP1, RGS16, MAPKAPK2, ADORA2B, SNAPC2, WWTR1, IRAK4, RB1CC1, FAM114A1, BMX, SPTB, CSPG5, F9, CYP19A1, ZDHHC17, NID1, GLRA3, TSPAN8, USP19, COBLL1, PTPRN2, TSPO, CNR1, RIBC2, DDAH2, GPC5, FGFR1, IQSEC1, GTF2A1L, G6PD, ST3GAL4, PPT1, NT5DC1, KLHL20, HBG2, PBXIP1, FBN2, CAST, OCA2, LILRA5, DRD4, DNAI2, GLUD1, HYOU1, SCGB1D2, PAPSS1, H2AX, TREX1, SLC23A2, PPP2R3A, PTAFR, UMOD, ING2, TMPRSS5, TASOR, PAX6, CCDC6, RNF121, TTC17, CALM3, NUP160, PPIA, CLEC7A, LTF, RBCK1, PDE4D, CD68, ACACA, TMEM151B, LRRN3, KL, ITGB8, SLC8A2, GNAS, KIZ, KDELR3, CTAG1A, NOTCH2, HLA-DQA1, ARMH3, B4GALNT1, TEAD1, TIA1, HMGN4, BCAP29, ECM2, DHFR, TBC1D30, PARP12, EFS, MIA2, ZMYND8, TRAPPC14, POLDIP3, COMT, ADARB2, IGL, DAZAP2, DLEC1, ABLIM3, DMTN, TAGLN3, ECH1, KIAA0319, EIF3K, PTPRB, NFATC1, ANKRD34C, POLG, ESRRA, PAPSS2, FN1, DDX18, SYNCRIP, CSF2RA, IGFLR1, CSF1, CEPT1, SNX11, DLGAP4, PRKCB, GJB5, RRAGC, PTPRT, FOLH1, SCML2, GRM5, TAF2, AKAP4, CHD3, ZNF500, ANKHD1, GNB1L, MRPS12, MAB21L2, MATN2, TAC1, CELF3, OPA1, RAB3B, IRF8, OTUB2, PRDM2, UGT1A6, FKBP8, SEC31A, CNDP2, KLF9, PPARD
Column: pone.0010153.s003.xls-Neuroactive_ligand-receptor-Unnamed_255
Caption: which are increasingly down/up regulated later on the manuscript and on the supplementary material (**File S3**)  Supplementary Data 2.(1.26 MB XLS)  Click here for additional data file

Genes (16): PIAS4, TCF7L1, CSNK1G3, PLCB1, TCF7L2, CREBBP, PPP3R1, SOX2, PPP2CA, FZD5, CSNK2A2, FRAT1, PPP3CA, PRKCB, MDFIC, TLE3
Column: pone.0010153.s003.xls-Wnt_Signalling-Unnamed_2
Caption: which are increasingly down/up regulated later on the manuscript and on the supplementary material (**File S3**)  Supplementary Data 2.(1.26 MB XLS)  Click here for additional data file

Genes (27): CSNK2A2, VANGL1, PIP5K1C, SMAD3, RBX1, CTBP2, TCF7L2, PIP4K2C, PIP5K1A, TBL1X, CSNK1G3, TCF7L1, CCND3, FRAT1, PTEN, PPP2CA, PIK3R1, PIK3R4, PPP2R2B, FZD5, CTBP1, PPARD, PIK3C3, CDIPT, TTK, CSNK1A1, PI4KB
Column: pone.0010153.s003.xls-Phosphatidylinositol_signalling-Unnamed_2
Caption: which are increasingly down/up regulated later on the manuscript and on the supplementary material (**File S3**)  Supplementary Data 2.(1.26 MB XLS)  Click here for additional data file

Genes (19): PIK3R1, PRKAR2A, RHEB, PRKAR2B, MAPK1, RPS6KB2, FOXO1, EIF4E2, TSC2, ACACA, RHOQ, INSR, PPP1CC, CALM1, CALM3, PIK3R4, PDE3A, PRKCI, PHKA2
Column: pone.0010153.s003.xls-Insulin_signalling-Unnamed_2
Caption: which are increasingly down/up regulated later on the manuscript and on the supplementary material (**File S3**)  Supplementary Data 2.(1.26 MB XLS)  Click here for additional data file

Genes (1117): PPIE, OSER1, ATXN3L, FBXW7, TMA7, ZMYND8, IRF8, EXPH5, YIF1A, ARHGAP19, CRYM, CLXN, TRIM26, CDK19, ING2, DHX32, UNC119B, CYBRD1, SDC1, ACTL7B, CSF2RB, ABAT, RNF11, ATP2B2, DDAH2, FSD1, MED25, ALG8, ADD3, SEC31A, SERGEF, TGFBR3, MEOX2, PLXNB2, BBS4, CTBP1, ALMS1, ASIC2, VCAM1, CADPS2, ERLIN2, FETUB, TBXA2R, EDF1, PCIF1, NRP2, FBXO3, ACAD8, LTBP1, RHBDD3, CLN8, DUSP10, SRF, USH1C, SS18L1, RIPOR2, ALDH1A2, DPF3, TP53AIP1, DDX1, MIA2, RND2, SLC19A1, UQCRQ, YLPM1, TOX, CA11, FPGS, ZPBP, GDAP1L1, NEUROD6, CHD3, TNFRSF11B, F8A1, KANK2, OCA2, PPP1CC, MYO5C, AFDN, CLDN10, PSD3, SCYL2, RIN3, SMG6, EHD1, ALDH3A2, TBC1D30, MDFIC, TNFRSF9, H2AX, RPL23A, TMPRSS5, INHBA, ADGRE2, TEAD1, SEC14L2, CASP4, TPMT, HNRNPDL, LRRN3, SP110, APOH, PRMT2IP, WWP2, CEPT1, UMOD, SAFB2, ZHX3, RBMS1, PTCRA, ADGRB3, DLGAP4, PAPSS2, ZNF268, C2CD5, FAM234B, RAPGEFL1, BATF, CADM4, EIF3B, P2RY10, PDE4D, RRAD, RENBP, KCNJ10, IGF2, KCNAB2, CEP350, CTAG1A, FASTKD3, KIZ, IMP4, CHRNB3, DLEC1, ZNF669, ICAM4, ING3, PDC, PPT1, SNPH, SERHL2, CDH1, TASOR, KCNK5, REG1B, COPZ2, MTUS2, CRP, ACACA, HNF1A, TBCE, PISD, LMAN2, RGN, PIN4, NDRG2, GNA14, OSBPL7, ADARB2, BCAP29, SLC33A1, LRP10, PPP2R2B, HIGD1B, CASK, HLA-E, EFHC2, MAOA, ELF3, PPP3R1, MST1R, GLUD1, CADM3, MT1F, PIAS4, GTF2A1L, CSH2, VCL, RPL28, RGS4, CHD2, CNOT6, PRL, RB1CC1, TTK, PTPRT, MCTP1, FKBP3, TNXB, PLXNC1, ATP10B, CTBP2, DR1, KPNA3, LDB2, VANGL1, HYOU1, ACYP2, SAP30, ITGA6, ADAM18, B4GALT6, DDX18, ANKHD1, SLC12A2, CTDSPL, FAM107A, CAST, EFR3A, TRAPPC11, SHANK2, PRDM12, PCSK1, GABRQ, SLC6A1, RBM4, HOMER3, CCDC121, SRD5A1, KIF13B, CLIP3, TIMM23, SYNGR3, RBX1, TRH, PTBP1, RHEB, MTNAP1, SERPINI1, ASPH, GCLC, SLCO2B1, TSPAN8, KXD1, ZNF142, EIF2AK1, SPTB, RIBC2, SLC25A12, MFHAS1, AKAP4, CCIN, EPHA2, TOX3, SYNC, CDH10, PPIL2, PDHA1, RNASEH2A, PPP1R3A, H2AB2, FGGY, SIRT6, UBE2B, BICD2, TIMM44, PTPRR, TRIM36, PIP4K2C, RNMT, PDLIM4, BCL11A, RALYL, PHLDB1, ADORA2B, C1S, PCDHGA10, MAPK1, SMAD3, CYP26B1, ATP6V0E1, ICAM1, KPNA2, IL10RA, HLA-DQA1, TLR1, RFXAP, RBM5, PRKAR2B, PLPPR2, SLC7A11, CPLANE2, CSE1L, MACIR, SEC63, ZDHHC17, FAF1, ECM2, HTN3, CCL22, WASF1, DIMT1, TSPAN9, IGSF6, CYTH1, TRIM31, TUBG2, GADD45GIP1, USP19, CD200, CDC42EP4, MYBL1, NRIP2, ATP6V1D, DHRS9, SCGB1D2, CCDC6, NME2, MKS1, TMSB10, SLC8A2, H1-2, STAG1, CAMP, DHFR, PDE2A, SPAG1, NRXN1, CALM3, COX7C, CYP3A4, C1orf216, COX6A1, NDUFAF3, RAB3B, SLC1A4, GABBR2, GCAT, ATP11A, CD68, GJB5, CPT1B, PSME3, HMGCR, CNR1, PPP2CA, SEPTIN6, SLC22A6, NENF, ADCY2, HMGN3, HMGN4, ZMAT3, KCND1, GABBR1, FMO5, DNAJA4, PBOV1, ACTR8, SOX2, TRNAU1AP, DOP1A, NPAT, EIF4E2, KIF17, FLT3LG, CPNE3, NUBP1, UTS2, CRYZ, CYP3A7, USP9Y, IQCK, ITPK1, SLC4A3, GATA2, MAP1A, ADGRG2, TTN, AANAT, SCGB2A1, ZNF136, CREBZF, TTC17, BPI, AFF1, CYP19A1, PRKCB, ZFC3H1, HAPLN2, SLC12A5, MAL, BMP4, CD1B, LILRA5, SERTAD2, NID1, SLC25A36, GATA3, KRTAP5-9, HBB, SI, ISCA1, NDUFA10, AFF2, GABRA5, DYNC2LI1, GEMIN6, CNNM1, NPY, FOLH1, NETO2, SATB2, GRIA2, PHF20L1, SLC23A2, ELK3, F9, PTPRB, FCAR, AP3S2, TRPM3, DYNC1H1, NEFL, IGL, MBTD1, ARID5B, PCSK2, MAPKAPK2, DYNC1I2, ALPP, AKR1B1, CYP2D6, NOTCH1, IFT25, SH3YL1, PTMS, UBA3, ATP2B4, SORBS2, NBPF12, SLCO1C1, FBXO31, CCL20, JPH2, NDUFA3, MED13L, ATP5F1E, WWP1, GNAZ, IL9R, KDM4B, NCAN, IFNAR2, SCFD1, ALDH8A1, GNB1L, TNC, ARG2, ATR, PZP, PTK6, DLG5, CHRNA1, DRC3, ADH1C, DCUN1D4, SPICE1, ATP2A3, AP2B1, FAXDC2, TSR3, TREX1, PRSS21, SNAPC2, RAB14, ARMCX2, DDC, WWTR1, KDELR3, HOXA9, BTN2A2, RAPGEF4, CCT8L2, ARHGEF10L, SPRED2, SUPT4H1, C6orf62, TBX19, YIPF3, PRKCI, CA1, CD72, PKP4, KCNC3, CAPRIN2, FGFR1, ZC3H15, MRPS11, PIK3C2A, PCGF2, PLA2G10, KLK3, SLCO1B3, ATP2B1, MMP11, USB1, PAX5, NT5E, INA, PURA, ABLIM3, PIK3R1, CFAP410, PFDN1, ZNF350, CST1, EXD2, UBE3B, DRD4, APLP2, CLIC5, EIF5, BIRC2, ARSD, MSX1, FRAT1, PEX11A, PRKD2, ATP5PD, AMFR, SLC35A1, DIABLO, HTR2A, SLC11A1, SNX11, ATRN, STS, SIRT3, ASTN1, WT1, ZFP36L2, GTSE1, CDK5R1, CCND3, RANBP2, SCN3A, UBE2I, HPR, TIA1, JADE1, IER2, HMG20B, MECOM, TAF2, LILRA6, PRDM2, TMBIM1, ADAM30, FAR2, ZBTB16, TTC22, COX4I1, RSU1, BMX, TBC1D5, TNFSF11, ECH1, PTPN11, SPDEF, NPAS1, RBCK1, RYBP, SLC35F2, KYNU, C1orf21, IFIH1, PER1, UPF1, CHRNA9, LGALS9, FXYD6, RPL31, NKX3-1, GRAP, SNCG, CDC27, GMPR, GSTM4, AFM, MAT1A, PXDC1, CAMK1G, KCTD15, DCLRE1A, RRAGC, DAZAP2, LYSET, GPRC5C, LUZP4, DALRD3, KIF2A, DNAI2, PIK3C3, LRRC8E, G6PD, ILRUN, MDH2, SLC6A2, CHRDL1, FBN2, MAST3, MYB, FAM53B, HLX, TSPAN6, PDE4A, RNPS1, RNF121, IRAK4, DUSP6, USP15, ITM2A, REM1, GJA5, SYNM, SPECC1L, PPP2R3A, TNKS, PSMB2, CEP15, PRPF19, DLX2, BCL2, ESR1, PRMT2, PKP1, ADK, CFHR2, SNRNP25, MAB21L1, SAMHD1, CSF2, TNFSF14, RBM19, SIGLEC8, CR1, RAMP1, FAIM2, TP53I3, POMC, SAP30BP, FYCO1, PARP12, CDKN2D, FGFR3, CYLC1, RIPOR1, NUP98, GALNT10, RIMS2, IGFBP5, GIT2, PTPN4, APBB3, BTG3, ARF5, FXR2, YWHAZ, LUC7L2, MASP1, ZNHIT3, CASP9, LITAF, AJAP1, BAHD1, FCGR2C, KDM6A, HDGFL3, CGA, SFTPB, PPP1R12B, MYCN, HPCA, LPCAT4, SV2B, IQSEC1, ABCE1, CSPG5, PEG3, LTF, NUFIP1, ANKRD34C, ADGRL1, TTC9, ELOVL2, KLF9, MVK, NOTCH2, MT1H, DAPK3, H2AC8, PI4KB, EWSR1, NT5DC1, PDCD4, ALDOB, IFNGR2, POLG, HBEGF, PBXIP1, B3GALT2, BTBD8, MKKS, GRM5, TPD52, SLC12A7, AFG2B, ENTPD3, ARL15, TMC7, IL24, AP3S1, CGGBP1, FZR1, INSL5, C1orf116, CLEC7A, STARD3, TRIP4, SERPINA5, MAN1A1, MCL1, GRPEL1, ZNF276, RAB38, CNPY2, VSNL1, RASL12, DYNLT1, RPS6KB2, ARNT2, MTSS1, ENSA, SPACA1, LDLRAD4, SYNCRIP, DMD, NUP214, NIPAL2, AGTR1, CELF3, ST3GAL4, FZD5, TRAPPC8, GPM6A, FAM193A, USP25, BBS7, MCAM, USP13, DMTN, PDIA6, NEFM, PLEKHO2, RPRM, SMIM8, ADAMTS6, LDHA, NFATC1, SLC35A3, GRM6, SAV1, DOCK4, TOR1A, CLCNKB, COX6B1, NDUFV2, BRD1, MINPP1, ZNF20, ANO3, FSTL1, SPTLC2, ITPR2, TNS1, MYT1L, B4GALNT1, FKBP8, GCH1, MPHOSPH10, PPARD, CSNK1G3, EFS, DIO2, SUPT7L, COLQ, MMP12, ETV1, SPAG6, FTH1, UGT1A6, DCAF1, LILRA4, MCM3AP, CREBBP, EFNB2, CASP8AP2, NUCKS1, MAP2K3, ATP8A2, ITGB3, GCNT3, SASH1, NEUROD4, HPGD, COMT, NOTCH4, DLG1, TRIP6, PBX1, CDC34, MACF1, CHAF1A, SFN, SACS, NEBL, PTEN, RGR, GRIP2, EPCIP, SGK2, ERF, CDIPT, ADGRB2, TCF7L1, PAX3, PLA2G2F, ATP5F1C, AP5Z1, NCAPD2, FOXO1, MGLL, CEP43, SLC30A9, ZBTB20, IL12B, ITGB5, SMU1, IRF2BP1, WIPI2, TSPAN2, TBL1X, GJC2, BHLHE40, PARP1, MRPL16, TLE3, HSD17B6, JRK, MATN2, TUBD1, NPAS2, ZBTB10, RGS5, TRIM24, WDFY3, KCND2, SRSF7, PAX6, KPNA1, GLOD4, SLC4A4, CAMKK2, SNRK, RAB7A, CNOT1, IDS, ARF6, LZTS1, CD79B, KRCC1, SFTPC, ITGB1, PCP4, RGS7, CABP1, CSF1, GNAS, ITGB4, FN1, YJU2B, RRP1B, NUP160, AVPR1A, SLC34A1, MTERF3, POMZP3, MET, KIF21B, FTL, KLHL24, PDSS2, FRY, CSNK2A2, TMEM151B, ETFA, LYPD1, PER2, SLIT2, COG2, OSBPL10, DLGAP2, DPH5, PRKAR2A, ZNF395, RFX2, RAB35, DENND4A, ZNF506, PIGO, PLA2R1, TNNC2, SORCS3, RNF19A, SNN, GPC4, AKAP12, RUNX2, PTAFR, PSME4, TRAPPC14, UGGT2, ICA1, OR52A1, SSPN, AKR1C4, RGS16, NOLC1, R3HDM1, PCDH11X, QKI, PSMC3IP, N4BP1, CDK7, RUNX1, PLCE1, LCE2B, CSF2RA, PDE3A, E2F3, ULBP2, ZBTB7C, KLHL20, GAN, CMKLR1, PAK4, DSP, YES1, GRIK3, AGAP2, ZNF500, VIPR2, KLF2, TRIB1, DOK4, MAP3K9, SLC12A9, RTN1, TBX4, GLUD2, ZNF771, MTHFD1, GOT2, LRAT, ACSBG2, IGFLR1, THY1, FLNC, ROBO3, TAC1, UGCG, FDFT1, OTUB2, GSTA3, GPATCH3, KCNA5, COL21A1, PADI4, ABCB1, PTPRN2, MAB21L2, FADS1, XYLB, RARRES2, UFM1, ATF5, ALDOC, NFX1, AGFG2, BCL11B, ADAMDEC1, DET1, LRRFIP1, EGR1, CASP5, ITSN2, PPP3CA, PTTG1IP, KRTAP5-8, CPT2, GPR17, ITGB8, LETMD1, COL8A2, HLA-DPB1, PEX16, MXRA8, TEAD3, LRP1B, WFDC1, H4C14, NTRK3, IL20RA, ESRRA, KIAA0319, PPIA, CACNG3, PAPSS1, PTN, THOP1, CTPS2, NIPAL3, MXD4, TAF1D, SLC47A1, AGXT, SCML2, MRPS12, TSPO, HS3ST2, VNN2, NHERF2, SOX3, DZIP1, CDH11, CSNK1A1, ARF3, ACTN1, SMOX, ACO2, DBNDD1, KIR2DL5A, FAM32A, TUG1, MTF1, STOML1, CNDP2, COBLL1, PIK3R4, ITPR1, HLA-B, SGTA, SYK, MASP2, PRC1, POLR1D, PHKA2, KCNQ2, TPP1, PIP5K1A, NEK9, NRG1, SMCHD1, NEUROD1, TCF7L2, SLC22A14, GPC5, PAX8, KL, IL15, EIF3K, CUX1, EDC4, SUV39H1, DDN, RGS3, NDUFB8, PI4K2A, OPA1, KCNJ5, TRA, ECPAS, MFAP1, FCN1, PKNOX2, RANBP9, RAP2C, TXNDC9, HBG2, FAM50A, C1orf115, SST, ARMH3, UBP1, PLCL2, PIP5K1C, STAT5A, ZNF34, DSTYK, TGFB2, POLDIP3, HERC1, RHOQ, MRTFB, IFI27, FAM114A1, TAGLN3, GLRA3, SLC25A6, KCNAB1, CENPE, CFLAR, MED6, USP46, HLA-DPA1, TSPOAP1
Column: pone.0010153.s003.xls-Probe_ID-Gene_Symbol; pone.0010153.s002.xls-correlation_Analysis-Gene_Symbol; pone.0010153.s002.xls-1372_norm_heat_map_GO-Unnamed_1; pone.0010153.s002.xls-1372_norm_heat_map_GO-Unnamed_35; pone.0010153.s002.xls-Probe_ID-Gene_Symbol
Caption: which are increasingly down/up regulated later on the manuscript and on the supplementary material (**File S3**)  Supplementary Data 2.(1.26 MB XLS)  Click here for additional data file

Genes (48): NEFM, MCL1, LDB2, ITGB5, ZHX3, FCAR, ASTN1, NRXN1, LDHA, SLC25A12, PLCB1, SERPINI1, ARMH3, VSNL1, RND2, OPA1, NEFL, CDK19, LRP10, SERTAD2, HBEGF, CAMK1G, DLG5, ZBTB20, CSF1, PPIA, SNRK, PPP3CA, CAPRIN2, BCL11A, NETO2, ADGRL1, SV2B, NDUFV2, TRIM36, FAR2, FOXO1, ATP5F1C, CACNG3, RALYL, FRY, FYCO1, ATP6V0E1, RASL12, MYT1L, TAGLN3, TTN, COX6A1
Column: pone.0010153.s002.xls-50GENES_ORD_ECL-3-Unnamed_1
Caption: correlations for all probes in the signature, which are given in the supplementary material (**File S2**)  Supplementary Data 1.(4.10 MB XLS)  Click here for additional data file

Genes (1174): RUNX1, HPGD, SNX11, SLC35A3, COL21A1, LSM5, GNA14, RARRES2, ATP5PD, MBTD1, LRRFIP1, PFDN1, SLC11A1, PPP1CC, MCL1, KCNJ5, EPCIP, SHANK2, BHLHE40, EDF1, GABBR2, RAP2C, AFG2B, ZNHIT3, GPR17, BIRC2, PPARD, NDRG2, RGR, FCGR2C, TIMM23, MFHAS1, COX4I1, CYLC1, LTF, CSE1L, MATN2, CFHR2, RANBP9, MT1H, JADE1, ENTPD3, RIBC2, INSL5, CAPZA1, DAPK3, HMGN3, CEP15, DRD4, KRTAP5-8, DYNC2LI1, SGK2, CFAP410, GPATCH3, CTBP2, TP53I3, BAHD1, PSD3, PDE2A, FAXDC2, PRSS21, SPRED2, MAST3, DALRD3, CDH11, RBMS1, KDM4B, ANO3, LITAF, H4C14, EPHA2, ZBTB20, PIK3R4, OTUB2, CSF2RB, AGTR1, FAM193A, NBPF12, RNF19A, LYPD1, HOMER3, TTC22, MTHFD1, CYP3A7, UMOD, CDC34, DPH5, CLEC7A, CASP8AP2, MAPKAPK2, OSBPL10, ECM2, GSTM4, CNR1, HBG2, LRRC8B, NCAN, DOP1A, TBX19, CYP19A1, APLP2, SLC8A2, ATP8A2, PSMC3IP, CSF2, MXRA8, IL12B, YWHAZ, ALDH8A1, CTDSPL, BCL11B, ALDH3A2, CMKLR1, DSTYK, BMX, GMPR, FMO5, PZP, COLQ, SUV39H1, CST1, SIRT6, CDK5R1, BATF, MEOX2, IL24, CYBRD1, LTBP1, FYCO1, PRMT2, ACSBG2, MAP1A, CDH1, SHB, FKBP3, IGF1R, TP53AIP1, DNAI2, ASIC2, REM1, NRXN1, ERG28, TAC1, HPR, SAFB2, GCLC, ZMAT3, SEC31A, STAT5A, ZNF669, THOP1, B4GALT6, TNFSF11, RNF11, SCML2, B4GALT5, ACO2, TREX2, RHEB, HYOU1, MACF1, SPAG6, TXNDC9, SNRK, KLF2, CRP, ZDHHC17, FAIM2, PISD, TSPO, R3HDM1, ALG8, DCLRE1A, AFF1, PI4K2A, GJB5, IQSEC1, CEP192, FAM50A, SH3YL1, KYNU, B3GALT2, ECH1, CHD3, ZNF506, NUBP1, TTN, DHRS9, SLC22A14, FSTL1, RPL23A, HS3ST2, RIMS2, FXYD6, PIAS4, OSER1, EGR1, MST1R, PTK6, ITGBL1, AVPR1A, PLCE1, PHF20L1, WFDC1, SYNCRIP, RASGRP3, LUC7L2, RGN, SIGLEC8, ING2, FOXO1, SLC25A12, LETMD1, TLR1, PEX11A, E2F3, DCUN1D4, CGGBP1, ARF6, SSH3, KCNA5, COL5A2, UBE3B, IGF2, MAP3K9, RBM5, CREBZF, H1-2, CACNG3, DDC, PCSK2, THADA, SNAPC2, PER2, TMSB10, ZNF500, IFI27, PTEN, AANAT, CCDC6, KRTAP5-9, SORBS2, RBCK1, GRAP, POMZP3, RPS6KB2, ADORA2B, PRMT2IP, RBM19, F9, USB1, BRD1, MTERF3, MYCN, TRIM31, TFDP1, IFT25, ITM2A, PDE4D, PDC, NUP98, MED25, ZHX3, TCF7L1, KCTD15, SDC1, TNNC2, ZFP36L2, FADS1, GABBR1, UPF1, EFS, SNPH, IER2, RRAGC, NPAT, DYNC1H1, WASF1, MIA2, SATB2, ADAM18, TBL1X, GLUD1, RNMT, PSMB2, CHRNA9, MASP2, BTG3, TEAD3, CD72, AFM, GABRA5, MCM3AP, SAMHD1, NRIP2, PDHA1, BBS4, SCGB1D2, AFDN, MMP12, NDUFV2, ROBO3, PTAFR, MYT1L, ZSCAN12, ATP10B, HOXA9, CD200, AKAP4, KLHL20, CPNE3, SP110, FRY, TSPAN9, SLIT2, CDKN2D, GALNT10, SLC4A4, YES1, FBN2, ITGB4, RUNX2, MFAP1, FAM234B, FLNC, SMAD3, CEPT1, NOTCH1, TIA1, PAX3, ILRUN, AP5Z1, NOTCH4, ITGB8, KDELR3, TRNAU1AP, UGCG, TMPRSS5, WT1, COL11A2, SMG6, MYB, TAF2, TNFRSF21, HTN3, NTRK3, DZIP1, RAB7A, CAPRIN2, SNN, KCNAB2, BTF3, SLCO1C1, MTUS2, USP15, DLGAP2, GCNT3, NUP214, MRPL16, PHLDB1, TSR3, PPP2R2B, BTN2A2, AGFG2, KIAA0040, MAPK1, RSU1, SEC14L2, CDIPT, GCAT, PDCD4, MECOM, TSPOAP1, PI4KB, AKR1B1, NUP160, SLC22A6, RB1CC1, ABCB1, CHRNB3, FOLH1, COPZ2, MAT1A, CSNK1G3, DLG5, ADAMTS6, UTS2, TBCE, CHRNA1, ACSL6, CNPY2, CCDC121, ITPK1, PPP3CA, GATA2, PURA, FCAR, KIF2A, MGAT2, PLCL2, TSPAN8, UGGT2, PIK3C2A, MYBL1, PTPRN2, SNRNP25, NFATC1, PEG3, TNFRSF11B, SFTPC, TEAD1, NDUFAF3, EXPH5, CFLAR, WDFY3, NENF, DOCK4, TRAPPC14, TOX, TNC, NRG1, INSR, PCDH11X, CASK, VNN2, SACS, IGL, ATP6V1D, POLDIP3, CELF3, PPP2CA, SLC34A1, PSME4, PRC1, NUFIP1, PARP12, SPICE1, HMGN4, GRIK3, SERHL2, LCE2B, KRCC1, ITPR2, DHFR, GNAS, SOX2, PDIA6, ANKHD1, CR1, DNAJA4, AKR1C4, EWSR1, JRK, PDE4A, VSNL1, NUCKS1, MMP11, NID1, YLPM1, BPI, RPL31, POLR1D, PPP2R3A, CYP26B1, FASTKD3, GEMIN6, KLF9, REG1B, IL15, PCIF1, NPAS1, KCNK5, ADGRB2, AP2B1, LILRA6, PBOV1, EIF3K, COL4A1, SFN, ADAM30, COMT, FBXO3, TRA, FLT3LG, C1orf216, CDC42EP4, DAZAP2, FXR2, TTC9, KDM6A, HIGD1B, TNXB, EIF5B, HAPLN2, HERC1, HLA-C, RAB3B, ZBTB16, CASP4, C1S, KPNA3, AP3S1, FGFR1, IGSF6, MAOA, ANKRD34C, STARD3, COG2, BBS7, SPAG1, RASL12, TAGLN3, SORCS3, ZNF136, UBE2I, AFF2, NDUFA3, RIN3, SERGEF, DDX1, CLN8, ENSA, LRAT, LILRA4, CSPG5, H2AX, RBM4, ADGRG2, PLXNB2, SCYL2, SPDEF, ING3, MKKS, MDFIC, CABP1, SV2B, NT5DC1, MTSS1, XYLB, KIF21B, ATP2B4, ADGRD2, CADPS2, COBLL1, PKP1, LILRA5, PLPPR2, C1orf115, SLC47A1, RRP1B, ARSD, PIP4K2C, PBXIP1, TREX1, CDK19, MTNAP1, USP25, CUX1, SERPINI1, GJA5, GLUL, ITSN2, AKAP12, GABRQ, BCL2, LZTS1, APOH, IRAK3, GNB1L, TRAPPC11, TMA7, CD79B, GCH1, HNRNPDL, TNS1, PPP3R1, CPLANE2, HLA-B, C1orf116, TPP1, ITPR1, ETV1, CCL22, CRYM, CD1B, NDUFA10, FGGY, DLGAP4, SST, GLRA3, TUBD1, TSPAN6, ABLIM3, FOXO3, TRH, INHBA, CNDP2, VCAM1, LGALS9, ARMCX2, PRKCB, USP19, MT1F, C6orf62, CAMP, YIF1A, MTF1, DR1, TBC1D30, IDS, CD68, PIK3C3, PTPRT, UQCRQ, RAPGEFL1, PDLIM4, MRTFB, CLCN3, HSD17B6, TSPAN2, DBNDD1, DYNLT1, IGFBP5, VCL, ZNF268, DSP, LDLRAD4, SLC23A2, HNF1A, ADGRB3, GRIP2, GSTT4, SLC35F2, FAF1, SPTLC2, ITGB3, CREBBP, ABCE1, NEUROD1, SMOX, PPIE, PTTG1IP, PIK3R1, CDK7, ARHGEF2, USH1C, KCNJ10, SCGB2A1, THY1, ETFA, ASTN1, PBX1, NOTCH2, RENBP, MAL, SLC12A9, PTCRA, SAP30, SLC12A7, FAM32A, LUZP4, UBE2B, KLK3, GPC5, CCL20, PLA2G10, RAPGEF4, DLG1, ELK3, MED6, MRPS12, CD44, LRRN3, TRIM36, ABAT, PAK3, RPRM, POMC, TUBG2, OR2J2, UFM1, TNKS, FZD5, SLC25A36, NCAPD2, STS, MICALL2, H2AB2, KCNQ2, ARG2, ANK1, SMU1, NEFL, APBB3, CA11, EHD1, SLC4A3, TTK, ICAM4, ELOVL2, PLEKHO2, BTBD8, RALYL, RGS5, TLR8, NEFM, GRM5, LRRC8E, DLEC1, NEUROD6, ATP5F1E, CTAG1A, HLA-DPB1, KCNAB1, PPP1R12B, GRM6, CTTN, ALDOC, ADGRL1, EFR3A, COX7A2, XPNPEP1, EDC4, USP9Y, OR52A1, FSD1, PTPRR, NOLC1, RRAD, PAPSS1, CYP2D6, SASH1, PDSS2, ATRN, ASPH, PARP1, FAM53B, TOR1A, PER1, ATP2B2, SLC6A2, BRAP, IQCK, IRF8, CA1, SUPT4H1, TUG1, ALDH1A2, DDX28, G6PD, ZNF34, GTSE1, PRKCI, CNOT1, PLXNC1, SERTAD2, TAF1D, YJU2B, MAB21L1, PPT1, ATP11A, ALDOB, SLC28A1, HLA-E, PRKAR2A, MYO5C, SNCG, TNFSF14, P2RY10, CLIC5, ZNF142, ZFC3H1, WWP2, SLC30A9, FKBP8, HLA-DPA1, ALMS1, DIMT1, BMP4, SAV1, UBP1, TMEM151B, ATP2A3, SEC63, SLC33A1, SYK, PAX6, ARMH3, RHOQ, TRIP4, KL, NHERF2, SLC12A5, DIO2, ZNF267, RANBP2, GNAZ, MACIR, ERF, PPIA, AP3S2, CHAF1A, MET, KCNC3, ARID5B, KLHL24, ECPAS, FETUB, CYTH1, ZNF276, ALPP, PAK4, TLE3, SRF, SMIM8, HLA-DQB2, ADD3, SERPINA5, SCFD1, MSX1, KIR2DL5A, PCP4, SS18L1, RNF121, NETO2, LDHA, NKX3-1, RIPOR2, SCN3A, GOT2, NEUROD4, GLUD2, CLDN10, FAM107A, KIF13B, GPM6A, ADCY2, ESR1, SPACA1, CSF1, SLC7A11, SUPT7L, RND2, STAG1, KCND2, RAB14, PIGO, SLCO1B3, FTH1, LRP1B, PTMS, ADARB2, PADI4, TMBIM1, RTN1, FTL, NFX1, PIP5K1A, DENND4A, ESRRA, BCAP29, GLOD4, FZR1, RAMP1, ANP32B, GTF2A1L, CAMKK2, SSPN, CTPS2, C2CD5, ISCA1, TOX3, EXD2, ICA1, ZMYND8, GRPEL1, EIF3B, DNTT, VIPR2, PPP1R3A, MINPP1, DPF3, GAPDH, ATP2B1, PDE3A, MED13L, PHKA2, AMFR, ACACA, SI, KXD1, CLTA, CLIP3, ARF5, RIPOR1, SYNGR3, F8A1, CPT1B, CASP5, DRC3, DMD, IGFLR1, GDAP1L1, ADK, MXD4, ARNT2, RBX1, ICAM1, CNOT6, EIF2AK1, TPD52, NT5E, GPRC5C, CSNK1A1, UBA3, RFXAP, ITGA6, ITGB5, PTPRB, KIF17, RAB38, ATR, FBXO31, ADGRL3, TRIB1, TASOR, PTBP1, RAB35, IRAK4, PTPN4, ZBTB7C, MCAM, LPCAT4, KIAA0319, GADD45GIP1, RYBP, CADM4, MCTP1, TGFB2, COL8A2, FCN1, C2orf68, NEK9, SIRT3, DUSP6, ATP5F1C, MAN1A1, ST3GAL4, CTBP1, FBXW7, ATF5, KCND1, CRIM1, PPIL2, TMC7, PRKAR2B, DET1, CEP350, CHD2, RFX2, TPMT, HLA-DQA1, CDC27, WIPI2, TTC17, ZPBP, LMAN2, PIN4, FAM114A1, PEX16, TIMM44, NIPAL3, SLCO2B1, SFTPB, BICD2, PRDM2, NPY, WWTR1, YIPF3, TGFBR3, AGAP2, RNPS1, ADH1C, SRD5A1, CENPE, SYNM, OCA2, USP46, GPC4, DIABLO, CEP43, N4BP1, PAX5, LYSET, INA, KIZ, CSF2RA, PRPF19, ZNF771, CAST, HBB, ACYP2, IL20RA, IMP4, DOK4, ARHGEF10L, DMTN, PKNOX2, ERLIN2, MRPS11, EIF5, ADGRA3, UNC119B, HTR2A, DYNC1I2, CD40, CCND3, ZNF395, ACAD8, AJAP1, TBC1D5, VANGL1, IFNGR2, MASP1, PCSK1, DCAF1, PAPSS2, RHBDD3, DHX32, HMGCR, QKI, DUSP10, ZC3H15, GAN, PLA2R1, PXDC1, SRSF7, PTN, ITGB1, NEBL, SYNC, FDFT1, FRAT1, GJC2, GSTA3, PRDM12, PLA2G2F, SPTB, HMG20B, IFNAR2, TNFRSF9, CAMK1G, KPNA1, ACTL7B, AGXT, SLC35A1, MPHOSPH10, NFATC2IP, RPAIN, CADM3, TBXA2R, RGS3, CGA, PRL, SGTA, CRYZ, MKS1, MDH2, MGLL, IL9R, CSNK2A2, BCL11A, SAP30BP, TRIP6, ARF3, TBX4, ZNF350, HPCA, ST6GALNAC4, PAX8, FAR2, CCT8L2, WWP1, RNASEH2A, MAB21L2, NIPAL2, FPGS, KPNA2, ARL15, DDX18, PSME3, PIP5K1C, ATXN3L, CPT2, CDH10, SLC6A1, ZBTB10, RGS16, ADGRE2, NDUFB8, SLC19A1, ADAMDEC1, SREK1IP1, SLC1A4, B4GALNT1, ATP6V0E1, TRPM3, GIT2, HDGFL3, LRP10, SLC12A2, H2AC8, CLCNKB, RGS7, TRAPPC8, HLX, SMCHD1, ULBP2, PKP4, ACTR8, CSH2, PCGF2, STOML1, ARHGAP19, JPH2, EIF4E2, COX7C, IFIH1, PTPN11, DDN, TRIM26, NRP2, ACTN1, NPAS2, DLX2, C1orf21, CHRDL1, TCF7L2, CNNM1, MVK, RGS4, CASP9, TRIM24, SLC25A6, ELF3, OSBPL7, LDB2, FN1, DDAH2, COX6A1, CALM3, HBEGF, RPL28, MAP2K3, ZNF20, GATA3, PCDHGA10, EFHC2, SPECC1L, OPA1, IRF2BP1, CYP3A4, KANK2, CLXN, IL10RA, PRKD2, POLG, FGFR3, USP13, CCIN, COX6B1, SOX3, GRIA2, EFNB2
Column: pone.0010153.s002.xls-1372_norm_heat_map_GO-Unnamed_70
Caption: correlations for all probes in the signature, which are given in the supplementary material (**File S2**)  Supplementary Data 1.(4.10 MB XLS)  Click here for additional data file

Paper: PMC2854141
